Paper: PMC10951878
Source: Rummagene, which extracts columns of genes from supplementary tables. Genes are given as human symbols even where the study used another organism, and not in the table's order.

Column: HEM3-8-e60-s001.xlsx-Supplementary_Table_1-Supplementary_Table_1_Proportion_of_missing_data_per_gene
Genes (55): EZH2, SF1, CUX1, KIT, STAG2, WT1, GATA1, CBL, BCOR, CALR, MPL, PRPF8, SETBP1, RUNX1, ASXL1, U2AF2, NPM1, ETV6, SF3A1, GNAS, ZRSR2, GNB1, SMC1A, PRPF40B, U2AF1, TP53, SUZ12, BCORL1, FLT3, RB1, JAK3, JAK1, TET2, KRAS, KAT6A, SH2B3, IDH1, CEBPA, SF3B1, ABL1, ATRX, GATA2, IDH2, CSF3R, NRAS, CBLB, DNMT3A, PHF6, SRSF2, PTPN11, SMC3, JAK2, KMT2A, NF1, RAD21
